Gene lists read by software from the paper's tables and supplementary files (Rummagene). Names were converted to human gene symbols, whatever the organism studied; row order is not kept.

Genes (6): IL4 IL10 IL13 IL6 IL2 CHI3L1
Column: 40520_2022_Article_2292.nxml--Unnamed_0
Caption: IL1β, IL-2, IL-6, IL-8, IL-12p70, IFNγ, and YKL-40 and anti-inflammatory markers (IL-4, IL-10, and IL-1**3**)  Detection rates of cytokines in saliva and plasmaIFN-γIL-10IL-12p70IL-13IL-1βIL-2IL-4IL-6IL-8TNF-αYKL-40

Paper: PMC9816252
